Paper: PMC8504825
Source: Rummagene, which extracts columns of genes from supplementary tables. Genes are given as human symbols even where the study used another organism, and not in the table's order.

Column: CTS-14-1689.nxml--Unnamed_0
Caption: number of submissions to regulatory authorities 35 as well as publications in the literature. **4**  Changes in the virtual population for RI aMalesAlbumin (g/l)Hematocrit (%)Gastric emptying time (h)Extrapolated CYP abundance (pmol/mg protein)CYP1A2CYP2C8CYP2C9CYP2C19CYP2D6CYP3A4
Genes (6): CYP3A4 CYP2C19 CYP1A2 CYP2C9 CYP2D6 CYP2C8
